Paper: PMC12310526
Source: Rummagene, which extracts columns of genes from supplementary tables. Genes are given as human symbols even where the study used another organism, and not in the table's order.

Column: 41375_2025_2651_MOESM1_ESM.pdf-9-MAPK
Genes (7): JUND MAPK14 ELK1 JUN MAP3K3 STMN1 AKT2

Column: 41375_2025_2651_MOESM1_ESM.pdf-9-Unnamed_1
Genes (7): RASGRP2 DUSP10 MAP2K1 RPS6KA2 MAX TGFBR1 TAB2

Column: 41375_2025_2651_MOESM1_ESM.pdf-9-Unnamed_2
Genes (7): PPP3R1 TAOK2 RPS6KA5 MKNK2 RAP1A ATF2 DAXX

Column: 41375_2025_2651_MOESM1_ESM.pdf-9-Unnamed_3
Genes (7): MAP3K14 HSPA8 CDC42 RAF1 PAK2 PRKACA SRF

Column: 41375_2025_2651_MOESM1_ESM.pdf-9-Unnamed_4
Genes (7): RRAS HSPA1B PPM1B TAOK3 MKNK1 MAPK7 DUSP14

Column: 41375_2025_2651_MOESM1_ESM.pdf-9-Wnt
Genes (7): PPP3R1 ROCK1 JUN SENP2 CTNNBIP1 CSNK1A1 AXIN1

Column: 41375_2025_2651_MOESM1_ESM.pdf-9-Unnamed_5
Genes (7): CHD8 FBXW11 RBX1 PRKACA DAAM1 CAMK2D NFATC3

Column: 41375_2025_2651_MOESM1_ESM.pdf-9-Unnamed_6
Genes (7): TCF7 GSK3B PPP2R5C PPP2R1A PPP2R5E CACYBP RUVBL1

Column: 41375_2025_2651_MOESM1_ESM.pdf-9-TGF-B
Genes (7): ROCK1 GDF5 TGFBR1 RPS6KB1 RBX1 SP1 PPP2R1A
